Paper: PMC13007282
Source: Rummagene, which extracts columns of genes from supplementary tables. Genes are given as human symbols even where the study used another organism, and not in the table's order.

Column: v1.xml-Table_1-Gene
Genes (6): FBXW7, CUBN, PROZ, ARHGEF40, MT-CYB, MT-ND4

Column: v1.xml-Table_2-Gene
Genes (6): ST18, EVI5L, PROZ, ARHGEF40, MT-CYB, FBXW7
